Paper: PMC4359055
Gene lists read by software from the paper's tables and supplementary files (Rummagene). Names were converted to human gene symbols, whatever the organism studied; row order is not kept.

Column: mmc2.xlsx-BETR_LT-ST_signif_genes-Gene_Symbol
Caption: differential expression between LT- and ST-HSCs independent of environmental effects and changes in proliferation (**Table S2**)  Table S2. List of 241 Genes Differentially Expressed between LT- and ST-HSCs as Determined by BETR Algorithm, Related to Figure 1
Genes (212): ACACB ACOX2 ACVRL1 ADA2 ADCY4 ADRA2A AHRR AMER2 ANXA3 ARG1 ARID2 ARX ASF1B AURKA AURKB AVP AZU1 BEX1 BEX5 BSX BUB1 C19orf33 CAVIN1 CCDC42 CCNF CD163 CDA CDC20 CDC25B CDC45 CDCA3 CDH7 CDK6 CDT1 CEACAM1 CENPA CENPU CEP112 CEP15 CFH CHD5 CLCNKA CLEC7A CLEC9A CMTM8 CNRIP1 CNTNAP1 CPA3 CPB1 CPPED1 CRYM CST7 CTSG CYSTM1 DBNDD1 DCN DDX11 DEFA1 DEFA4 DHFR DHRS9 DLGAP5 DMKN DSC2 DUSP10 E2F2 ECHDC2 EPHX2 EREG ESCO2 EVA1C EXOC3L4 F12 FAM20C FAM24A FANCD2 FCER1A FGD2 FGF20 FGFR3 FKBP9 FRMD6 FXYD6 GASK1B GATA1 GIMAP4 GLI2 GPR45 GYPC H3C14 H3C2 H3C8 HBD HCST HJURP HLA-DMB HLF HMMR HPGDS HSH2D ID1 IER3 IFI30 IGFBP7 IGLL1 IL24 IL33R ITGAL JAML KAZALD1 KCNH2 KIF11 KIF15 KIF2C KIFC1 KLF1 KLF5 KLHDC8B KRT35 KRTAP19-7 LAT LILRA2 LRRC10 LRRC32 LRRC73 LY6G5C LY6H LYZ MAF MAL MAP3K6 MARCKSL1 MECOM MEX3B MPDZ MT1F MT3 MYC MYCT1 MYL9 NCAPG NCKAP1 NDC80 NRBP2 NTN5 NUSAP1 ORC6 P2RY14 PARPBP PDE10A PHACTR4 PLPPR1 PPP1R13B PPP1R8 PRC1 PRDM16 PRDM2 PRDM8 PREX2 PRG2 PROCR PSRC1 PTGR1 RAB31 RAB7B RHEX RNASE3 RNF130 RNFT2 RRAS RYR3 SCN8A SELENOM SEPTIN3 SFMBT2 SHTN1 SIRPA SLC18A2 SLC22A17 SLC26A11 SLC35G2 SLC40A1 SLC6A18 SNAP25 SOX4 SPINK4 SPP1 ST8SIA1 STAB1 SYNE3 THY1 TMEM229B TMEM8B TMOD1 TNFRSF25 TNFRSF4 TNFSF13B TRERF1 TRPM4 TSPAN7 TTLL7 TUBA4A UBE2C UCHL1 VSTM1 WFS1 ZAP70 ZBTB16 ZEB2 ZNF467 ZNF521 ZNF829
